Paper: PMC5024102
Gene lists read by software from the paper's tables and supplementary files (Rummagene). Names were converted to human gene symbols, whatever the organism studied; row order is not kept.

Column: srep33296-s6.xls-Sheet1-Supplementary_Table_S5_Primers_of_DEGs_for_RT-qPCR_analysis_in_P_sinensis
Caption: Supplementary Dataset 5
Genes (13): ATG14, BAG5, BCL2L11, BCL6, BNIP3, CASP9, CTSK, IL18, IL1B, MAP1LC3B, MCL1, TLR4, TNF

Column: srep33296-s5.xls-Sheet1-Unnamed_6
Caption: Supplementary Dataset 4
Genes (103): AHSA1, ANXA1, API5, ATG12, ATG14, ATG16L1, ATG5, BAG4, BAG5, BCL2L11, BCL6, BCOR, BNIP3, BNIP3L, CALCOCO2, CARD10, CASP6, CASP9, CCAR2, CCNL2, CIAPIN1, CLDND1, COQ8A, CPAMD8, CTSK, DIDO1, DTHD1, ELMO2, FAF2, FKBP1B, FKBP5, FOS, GAB1, HPGDS, HSP90B1, HTRA2, IBTK, IGBP1, IGF1R, IGSF9, IKBKG, IL18, IL1B, IL22RA2, IL4R, ING3, IRAK2, IRF1, ITGB2, JCHAIN, MAP1LC3B, MCL1, MECOM, MED1, MGST2, MSX2, MYD88, NCOA4, NDRG1, NEK6, NFAT5, NFKBIZ, OPTN, PARM1, PCID2, PDCD2, PDCD6IP, PECAM1, PERP, PIANP, PIDD1, PIGR, PRKCI, PSMC3IP, RB1CC1, RIGI, RIPK2, RPAP3, SFRP4, SFTPD, SH3GLB1, SHISA5, SIVA1, SKAP2, SMAD1, SQSTM1, ST3GAL4, STX5, TAOK1, TECPR2, THNSL2, TLR2, TLR4, TNF, TNFAIP2, TNFAIP3, TNFAIP8, TNFRSF19, TOLLIP, TRAF3, ULK2, UNC93A, VMP1

Column: srep33296.nxml--Associated_Gene_Name
Caption: genes such as ATG16L1, ATG14, ATG5 and ATG12 were found to be differentially expressed (**Table 4**)  DEGs involved in the regulation of autophagy during sperm storageMAP1LC3BATG5CALCOCO2ULK2ATG14SH3GLB1SQSTM1ATG16L1ATG12RB1CC1BNIP3STX5TECPR2VMP1
Genes (14): ATG12, ATG14, ATG16L1, ATG5, BNIP3, CALCOCO2, MAP1LC3B, RB1CC1, SH3GLB1, SQSTM1, STX5, TECPR2, ULK2, VMP1
